Source: Rummagene, which extracts columns of genes from supplementary tables. Genes are given as human symbols even where the study used another organism, and not in the table's order.

Genes (1030): SYNGAP1, SCART1, CAV2, LDB3, CXCL1, FANCE, C1orf56, MXD3, ACTC1, AQP1, GNAZ, EMID1, RFLNB, ANO3, CMYA5, PRSS27, TMEM268, TNNI3K, ZNF517, SGCA, OVOL2, CD300LG, CFAP97D1, NUPR1, DNER, CARD14, ATP2C2, KMT5C, ARMC7, GJB7, ATP13A4, PDE3A, MYBPC3, ZP2, TBC1D13, PARM1, DLG4, DCLK3, GAL3ST3, NUAK2, EIF2AK3, NPPC, IRX1, TRIM6-TRIM34, COL25A1, COX4I2, AOAH, KLHL31, PTGER3, LRRC46, ADGRF3, ZNF618, DGKK, SNX30, ITGA11, SEMA3G, NT5C1A, PPM1H, EPDR1, LVRN, DNAJA4, IGSF9B, INHA, GRIA2, KIFC2, FGF16, NFE2L3, MVD, ZFAND2A, SULF2, ITIH5, PROCR, PDE1A, IDH3A, PAX9, TRPM5, LCP2, HHATL, RILPL1, FGF13, C6orf141, GDF6, SPTBN5, MYOM2, TSPAN32, VIT, TICRR, ISG20, MYL2, CNTNAP1, SCN9A, HPS1, TMEM120B, UHRF1, TULP1, RAB37, VIL1, FEZ1, SLC22A3, TYRP1, F13A1, RCE1, AMIGO3, LPIN3, ADGRV1, PRUNE2, PLEKHH3, FBLN2, NOX1, MYH3, UNC45B, ACTA1, MVK, PYGB, TNNC1, C1orf116, ENTPD7, TNNT1, CCDC68, TBX5, ASB10, BEST4, SH3BGR, HACD4, MYOM1, SYT10, SCRN1, MBOAT2, FABP3, SCN5A, OBSCN, CCDC9B, CA10, ALPK3, PLPPR1, SAMD13, USP2, IL31, DIRAS2, ATP6V1C2, DHX34, PTER, MMP7, ELAVL4, KCNE1, ATP1A2, IGFBP1, EPO, CLEC4A, BATF2, RPE65, LAT2, AGBL4, CRYAB, ABI3BP, NDUFB5, SLC37A2, ALX3, CDH17, RRAD, ANKRD44, CPE, RGS2, CD84, CDKL2, KCND3, TMEM106A, HEY2, PRKACB, EFR3B, LRRC45, TRIM54, FBXO32, GXYLT2, CACNA2D1, INCENP, TBC1D2B, RGMB, TRPV6, AKAP19, SLC38A1, PIM2, RHOQ, HAS2, KCNJ11, TECRL, ZC3H3, TMOD1, SRPK3, TMEFF2, DEPDC5, ARL11, MANSC4, NAB2, CCDC159, MEOX1, IHO1, KCNIP2, KCNK17, RAPSN, COX6A2, DNAH7, NWD2, KCNH3, STRIP2, PABPC1L, PLPP7, RNF207, SMCO1, ACSS1, FLNC, FCER1A, SFMBT2, LIPE, CRYM, MB, GLB1L, NFASC, BDH1, NRAP, STAG3, GPD1L, CYP1B1, MEGF11, MYL3, ENO3, SEBOX, TTF2, TNFAIP6, DIRAS1, UBXN10, SLC16A5, IL7R, FHL1, SCTR, PKM, SPNS3, CXCR3, CSDC2, CAMK2A, MGST3, EPHA10, PTGFRN, ABCC11, ALPK2, ENTREP1, MICAL2, HSPB8, TMEM143, CX3CR1, GMEB1, MYPN, PPP1R3A, DUSP26, CCDC80, CLBA1, TPM2, ELOVL3, CSRP3, FAM162B, MAP7D1, PRX, ATXN1, P4HTM, FADS3, CCDC85A, CYP7A1, PRRT1, KIF21B, OR10J4, FNDC11, RAB24, LRRC20, KL, CSPG4, CD34, IDO1, RGS16, SLC8B1, CSMD1, DIPK1B, LRRC23, PFKM, ARAP2, MYO7A, DPP10, TMEM25, MEDAG, UGCG, LCN12, CPNE4, SNX32, APOD, PHKG1, MYLK4, IL33, CRELD2, TAAR9, GADD45B, S100B, HPSE, CORO6, CLEC6A, SLC7A7, SLC22A13, TXK, NUDT3, PAQR5, MAP1A, TMEM39A, SYNM, FER1L5, SMPD2, HSPB6, ABCG2, CIMIP4, TMEM40, GIMAP2, MIS18A, LOXL4, RIMKLB, MBD6, SPP1, PLSCR5, POGLUT2, LRRC14B, CALHM5, ANKRD23, TMEM72, TBX18, OPN3, ARFIP2, TGIF2, SH3TC2, OPN4, NRCAM, TCF15, EGF, PHOSPHO1, ARGFX, LTF, FILIP1, MLPH, CLCN6, POPDC2, NIM1K, LGALS2, XPA, DES, ATP4A, POU1F1, MEOX2, ABCA13, KIF24, SLN, SLC17A9, NEXMIF, AMIGO2, SHISA4, SLC41A1, DCC, ZFHX4, TRPV1, CCDC18, NEK2, FZD10, NCAPD2, APOBR, KCNJ15, NXPH2, ARMC12, CILP, TLN2, GAS6, KCNJ4, PLCL1, SYN2, ABLIM2, PLAAT5, CCDC69, NDNF, PIP4P2, OGN, ZNF18, PEBP4, RYR2, ASB11, FTL, SNCA, PLEKHG7, DRC4, MLANA, IL12A, SAMD3, IFNLR1, EMP1, LAMB4, PKIA, SPEF2, UMOD, PHYHIP, DPYSL3, NMRK2, PRKG2, EPHX4, CHRNA5, IFT88, TOGARAM2, PLCB2, ZNF217, CCDC83, JUNB, SULT6B1, DDI1, NHS, PLEKHS1, RAB3A, MAP3K19, FHL2, IMPG2, GSTO2, ITGA6, CREB5, TGIF1, EPB41L3, ADGRG1, PRSS23, CREB3L1, IGSF3, HOOK1, TM6SF1, TK1, SRARP, RGS8, TRPM2, BMAL1, NEFL, RASL11B, GCFC2, PCDH7, DYNC1I1, ABCC8, TP53I13, SLC26A8, CPZ, TBC1D4, TMEM266, LRRTM1, DDIT4L, SEPTIN5, FAM187B, LARP6, SEMA4A, SLC25A12, MYH7B, ARHGEF4, HOOK2, STK26, PLXNC1, FHOD3, MT3, ANO2, EBF2, CASZ1, ZNF333, GMPR, MLF1, FASLG, PRTN3, MROH2A, KLHL41, ARHGDIG, GSTA3, CDK2AP2, TAS1R3, IRX3, RET, COL19A1, IL1R2, NAT14, RNF125, PPP2R2C, LRRC71, SLC10A7, GPR17, MYLK3, ZNF385D, UNC13D, TMC8, RNF215, TRIM55, AQP2, KIF3B, GCNT3, GPR22, CACNB1, TAF7L, SYNPO2L, POU6F2, TCEAL8, ZNF182, ADAM12, PGAM2, STC1, CARNS1, DNAH6, MYH7, PDLIM1, HSPA6, DPEP2, PRRX1, DIPK2B, SCN10A, ASB16, CCL24, FOXJ1, TESC, SLC1A3, ATXN7L1, UCP3, MUC15, CDH7, MYOZ2, GYG1, PRKAB2, RPS6KL1, MRPS6, BDNF, ARHGEF28, MMP17, CDC6, MARK1, GJA3, AZIN2, SCUBE1, PRDX2, KCNJ2, PFKFB2, RINL, WDR62, TDRKH, FNDC1, PRR16, GRIK3, PMEL, SDF2L1, EDIL3, S100Z, IL18R1, LRRC39, CD300LF, NOXO1, FHL5, CCDC15, NR2F1, TSSK3, CCDC120, CERK, IFT54, TFF2, CDC42EP3, ICAM1, CCDC9, ANKRD1, ARPP21, HAPLN4, WSCD2, KCNH2, PDE4DIP, SLC45A2, SOCS3, MEGF6, VLDLR, JPH2, FLRT2, GLIS3, LAMC2, CWH43, LCN2, DYNC2I1, PRPF38A, CLSTN2, RHOF, CYRIA, PLAC9, GNA14, ALKAL2, TTLL13, FMO2, DEPDC1, CPT1B, NCS1, EYA4, PPFIA2, B4GALNT3, DRC2, COL4A6, TGM7, LY86, ADCY10, ASB4, ANK2, EFEMP1, PTX4, ICOS, PCP4L1, CNMD, MPP3, CKM, PGR, FSD2, BCL3, ESRRG, GRAMD1B, LMOD2, PDE4D, DHRS7C, CEP112, NIBAN3, TDP1, NIPSNAP2, PKNOX2, MTHFR, RBM24, RPRML, ADAMTSL5, ACOXL, MYL4, NTNG1, CXXC1, TMEM182, BICD1, OSBPL3, CNPY4, RNF182, HS3ST5, ABCA10, NDUFC1, FUT9, PIRT, MEGF9, KIAA1549, TC2N, CDH19, LMOD1, OSR2, CEP41, CDH3, CFAP20DC, ATP8B1, HSD17B1, CNTN5, ARMC9, PI16, FBXL13, IL16, SYNPO, KLHL30, AP1S2, HSPB7, EFCAB12, DOK5, SRL, ASB2, SCARA5, ADRB2, COL6A6, XIRP2, TCOF1, RAB39B, CLEC3B, OBSL1, CNKSR1, SMARCD3, SH3BP1, MEGF10, GLE1, TLR7, APOBEC2, CLIP4, SLA, TULP2, ASB14, DCT, KIAA1755, TRIM63, SPTB, CCR6, PKP1, LSR, BTG2, SOX15, NKX2-5, JAML, CDH13, AKAP17A, PLA2G5, PSTPIP1, USP13, CCNB3, CHCT1, SEZ6, COLGALT2, GUCY2D, MEST, ABCA4, TTC34, TRIB1, EVPL, CKMT2, COLEC12, SLC4A11, DDN, FBXO40, HOXA5, KERA, FDXR, SSPN, IL1B, LRIG3, PTP4A3, VDR, CHEK1, CAPN11, RXRG, ALDH1A3, MCM10, LRRC18, BIN2, PPP1R13L, KCNK6, CCDC39, FGF1, COL15A1, ST8SIA5, ASB9, KIF14, LDHB, LRRN1, ORC1, MEI1, ATP1B4, MMP20, SLC37A1, SULT1C3, JAK3, ALPK1, EGR2, TUFT1, FGD3, CACNA1C, COL9A3, CCKAR, CCT6B, B3GALNT1, ACP3, MYOC, OPTC, TFAP2E, ME3, FITM1, ANK1, NDRG4, FAM229B, NCEH1, ADCY1, CDNF, PGAP4, KIF15, VILL, FBF1, MAPK4, C16orf86, FOS, TMPRSS11A, ABRA, PRKCB, RBFOX1, MAPT, CDH12, SMPD4, IL10RA, ANPEP, BNIPL, NPAS2, TTLL6, SLC2A4, CAMK2B, CAMK4, EBF1, NEXN, GPR35, DACH1, TNNT2, STYXL1, FAM151A, SEMA3C, GPR156, HERC5, MYL7, SYTL3, SELP, TMEM35A, PRTG, ACE, PYGM, GCOM1, MYADML2, RECQL4, ZNF384, PARVB, CCDC160, CCDC134, ART4, CASQ2, HSF5, CCND2, IDNK, KCNS1, MYOCD, ART3, EMP2, TIMP4, NRIP3, SLC6A20, CRHR2, PHF7, EPHA7, EME2, CUBN, MYOT, RIPOR3, ITGB6, FOSB, USP49, FKBP1B, MMP11, RAPGEFL1, UNC13C, PPP1R12B, C1QTNF7, PIP5K1B, UBE2D1, TLCD5, CMTM5, KIF12, GFRA3, RASD2, ASXL1, CCDC190, SLC4A9, MRAP, CARMIL2, HK3, BMP7, COL21A1, IGSF6, SNTA1, PCARE, ESRP1, CHRD, COL27A1, GIMAP4, PADI6, VWA7, C1orf21, TCAP, MYO18B, CAD, EEPD1, ENPP7, F3, PARP3, TSPEAR, IGDCC3, RTN4, SLCO5A1, SLC24A1, INPP5J, CA14, CAND2, RGMA, RYR3, ADTRP, SLC4A3, SCN7A, EGR1, TPPP3, ADSS1, SMTNL1, ZC3H12A, GLCCI1, SMPX, GCNT4, ANKRD2, HAND1, CCN5, KLHL23, CIMAP3, GSN, KRT23, DAPK1, FABP5, GJA1, FRAS1, AGTPBP1, TPPP, CADM2, CACNA1D, SLC26A9, RPL3L, HOXC9, SLC5A7, THY1, KCNA5, CHST15, BICDL1, SMYD1, KCNAB2, MMP12, CCDC136, WASF1, NOVA1, CAV3, CACNB2, HTR6, TRPM1, RHPN1, LRFN4, LRRC2, DHODH, NLRC4, P2RX1, PDE1C, CAP2, RITA1, NKAIN1, GALNT17, MAP7D2, CAV1, PRKAA2, ADAMTS19, FABP4, PLA2G2E, TSPYL2, IQCN, TUBGCP5, HSPB3, ACTN2, SBSPON, TTC31, SSUH2, PPP1R36, WDR72, PLN, L1CAM, CNTNAP5, SH3RF2, NPPB, MAK, ZFP69B, DOK7, PRSS53, INSYN2A, TJP3, CRYBA1, DCLK1, MYC, C14orf180, PCSK5, WDR59, RNF39, FHL3, SLC35F4, RGS9, COQ10A, SBK3, CLASRP, PIGR, WNT4, DNAH11, GRM8, BICDL2, ABHD1, COX7A1, IRX4, GASK1A, OXCT1, SFRP4, KCNT2, MAPK10, POLQ, ASB12, TBX20, HRC, PNN, S100P, LPL, NPR3, CACNA2D3, TMCC3, FOXF1, ERBB4, RASSF6, GFRA4, USP31, KCTD19, CBX8, CDON, PLA2G2C, CLCN4, ADGRA1, ASB15, LRRC38, TNNI3, WNK2, NT5DC2, FAM184A, EMB, SGCG, SLC22A4, FRMD5, FCRLA, SLC8A3, TNFRSF9, CAMTA1, NUP210, GAS2L3, EZH2, DMP1
Column: 41598_2019_53102_MOESM10_ESM.xlsx-Liver-Gene_name
Caption: Supplemental file S9

Genes (1024): MYL3, NDRG4, KCNH3, STYXL1, ASB14, LRRTM1, HOXA5, CARMIL2, HOXC9, RILPL1, ADCY1, ARMC7, SLC45A2, SH3BP1, TK1, MAP1A, SLC5A7, RBM24, FBXO40, FTL, CCDC9, KIAA1549, PEBP4, AKAP17A, KCNA5, CFAP97D1, PIRT, SNCA, LY86, NCEH1, OSBPL3, UGCG, SLC25A12, PRTG, ALX3, HHATL, FBLN2, SCRN1, SSPN, XPA, F3, ELAVL4, PPP2R2C, ASB12, ATXN1, ADAMTSL5, CIMIP4, ITGA11, NAT14, CORO6, TSSK3, NFE2L3, DIRAS1, GLB1L, RGS9, MYO7A, PRKAA2, PRUNE2, CNTNAP1, MYOZ2, PDE3A, TRPM1, GNAZ, ADGRG1, TTC31, MEI1, NAB2, HS3ST5, ENO3, EMP1, FLNC, SYNGAP1, PDE1A, SLC24A1, CAMK2A, MPP3, UNC13C, TM6SF1, APOD, LRRC39, LTF, TFAP2E, COL6A6, ELOVL3, C1QTNF7, EPHA10, TLCD5, SHISA4, PIM2, KMT5C, ORC1, ZC3H3, SGCA, SULT6B1, SLC26A9, MAPK4, JAK3, EIF2AK3, VLDLR, PRDX2, TGIF2, HSPB7, CMTM5, PRRX1, MYADML2, INPP5J, MRPS6, FOS, NWD2, DYNC2I1, CERK, KIAA1755, COL15A1, BTG2, ABCA4, S100Z, LRRC23, EFR3B, FAM151A, NKX2-5, HAND1, COX6A2, LPL, CHST15, WNK2, ADGRV1, LRRN1, GPD1L, FCRLA, RAPGEFL1, MYLK3, PAQR5, GMEB1, PIGR, ST8SIA5, DHX34, PIP5K1B, GCNT3, HSPB8, TNNI3, HSF5, FRAS1, MYOC, IRX4, LMOD2, LARP6, GJA3, PYGM, ASB4, PI16, RPL3L, ADCY10, NTNG1, CACNA2D1, DIPK2B, APOBEC2, IL7R, BDH1, BDNF, TMEM182, FABP5, S100B, PLCL1, WDR62, DHRS7C, EMP2, ANKRD44, GPR22, DPP10, WSCD2, OXCT1, CSDC2, TPM2, MGST3, KIF3B, RIMKLB, CCDC15, ALPK2, PYGB, ASXL1, SLN, MARK1, TUBGCP5, IFT54, CAD, EMB, FUT9, ICOS, CIMAP3, CDH13, PTP4A3, PLPP7, HPSE, SFRP4, IDO1, TMEM120B, C16orf86, ESRRG, GCOM1, NUPR1, CEP112, TULP1, NR2F1, TGM7, ARFIP2, AQP2, IL16, KCNJ4, TMEM266, TMEM106A, ARHGDIG, LRRC71, ANKRD2, VILL, ZNF384, ALKAL2, FER1L5, SLC4A11, PTER, CSRP3, DEPDC5, NT5C1A, KLHL23, MB, ALPK3, ATP6V1C2, PRKAB2, ZNF333, PARM1, AGTPBP1, WDR72, LRRC18, CDKL2, COLEC12, RITA1, FOSB, HEY2, B4GALNT3, CCN5, DAPK1, DGKK, HSPB6, RAB24, ACTA1, SLC41A1, HACD4, STK26, DLG4, CCKAR, KIF14, ZC3H12A, COQ10A, CYP1B1, UNC45B, HERC5, RPE65, TCAP, LCP2, UBXN10, LSR, DDI1, IFNLR1, LVRN, RHPN1, SDF2L1, TRPV6, TBC1D4, SNX32, BATF2, SMPX, EVPL, ARL11, DOK7, ASB9, MMP7, ANKRD1, MVK, FAM162B, RTN4, TRPM2, MYH6, KCNIP2, ATXN7L1, TNFAIP6, SRPK3, ADGRA1, PPP1R36, LRIG3, MYLK4, CNKSR1, MLANA, SLC38A1, MANSC4, LRRC45, NRAP, ATP13A4, NPAS2, SLCO5A1, EPB41L3, TBX18, DRC4, FABP3, VIT, PKP1, TLN2, HPS1, C6orf141, GNA14, MAP7D2, GIMAP4, HRC, SCARA5, CCDC68, MAP3K19, CD34, KERA, MEGF6, CCDC39, STRIP2, CDC6, MLF1, CAV1, HAS2, CLBA1, ZNF517, PLAC9, TRIM55, SCN9A, CHRNA5, VIL1, ZNF182, EMID1, MYH3, ATP2C2, GRIA2, SYNPO2L, OBSL1, PPP1R3A, NRCAM, ESRP1, FLRT2, MTHFR, GXYLT2, CKM, CCDC83, ACTC1, CCDC69, RNF39, EPO, CCDC159, SOCS3, IRX3, TSPEAR, RGMA, DMP1, SEZ6, SH3BGR, KIFC2, PDLIM1, EGR1, MYL7, C14orf180, ACE, AZIN2, STC1, ZNF618, KIF24, SPTBN5, NKAIN1, UHRF1, IL1R2, CNPY4, ISG20, OSR2, DEPDC1, COL27A1, PDE4D, ANPEP, USP2, CACNA2D3, FMO2, KCNH2, EDIL3, RNF125, INSYN2A, GCFC2, ZFP69B, CDNF, TBX20, SLC8A3, CCDC120, PLPPR1, STAG3, MROH2A, MAK, POGLUT2, PGAM2, NPPB, GCNT4, GIMAP2, PLCB2, PHKG1, PROCR, KIF15, CNMD, SLC16A5, LIPE, LRRC38, LMOD1, TMEM39A, TNNT2, CA10, CCNB3, ADAM12, MRAP, SMARCD3, TRPV1, TXK, GLE1, CFAP20DC, EZH2, CAV3, RASD2, SSUH2, TMC8, MAPT, GAS2L3, MEST, FOXJ1, DNAH6, LRRC14B, ALDH1A3, RASSF6, SLC8B1, DOK5, CXCR3, RHOQ, EYA4, DPYSL3, IQCN, ZNF385D, CRYAB, ZNF217, CMYA5, CLEC6A, ASB2, CDC42EP3, TTC34, FNDC11, WNT4, RGS8, KCTD19, TOGARAM2, ITGA6, MUC15, CCDC18, PHYHIP, HSPA6, MMP17, TP53I13, ALPK1, TPPP3, CPE, SMTNL1, TBX5, SPTB, EFCAB12, PDE4DIP, ATP4A, CEP41, CLIP4, AMIGO2, GAS6, ARMC9, OR10J4, NIM1K, BICDL1, RAB37, RGS16, IGSF9B, RPS6KL1, GRAMD1B, LGALS2, CCND2, LDB3, MYBPC3, SLC22A13, CACNA1D, FAM184A, PRSS23, LCN12, MEGF11, LRRC46, NIBAN3, PLEKHH3, C1orf21, RBFOX1, FASLG, CNTN5, ZFHX4, BICD1, FEZ1, L1CAM, CD300LG, SCART1, USP31, PGR, PFKFB2, CLASRP, MCM10, CDH12, CPNE4, LRRC2, NOXO1, RAPSN, SBSPON, LAMB4, CASQ2, BMAL1, TLR7, PRSS27, OBSCN, HOOK2, KL, CAP2, ASB10, ADTRP, CASZ1, SAMD3, CLEC3B, ARPP21, USP49, DNAH11, TPPP, NRIP3, APOBR, NOX1, ABCG2, SNTA1, MEGF10, ANO2, NDNF, DCC, LRFN4, SMPD4, DUSP26, CPZ, PLA2G2C, CCDC9B, DYNC1I1, NEXMIF, RGMB, CARD14, RXRG, IL33, F13A1, RECQL4, PKIA, MAP7D1, TMEM268, SULF2, DES, BCL3, CALHM5, NIPSNAP2, S100P, ART3, SELP, ACSS1, AGBL4, LOXL4, PAX9, TAS1R3, CHEK1, GYG1, SEBOX, CCDC80, SMYD1, KCNK6, SMPD2, FGD3, FHL2, PHOSPHO1, GLIS3, TESC, DDN, PTGFRN, SCUBE1, PLAAT5, IL18R1, CHRD, NEK2, C1orf56, RPRML, SCN5A, ARGFX, ATP1A2, GRM8, CCT6B, EPDR1, ADSS1, POU1F1, PADI6, FBXO32, PRR16, NUDT3, KCNJ2, NPPC, PLEKHS1, CREB3L1, UNC13D, GUCY2D, LAMC2, SLC2A4, FBXL13, TSPAN32, RGS2, HAPLN4, WASF1, TGIF1, LPIN3, SCN7A, TSPYL2, MYOCD, PRTN3, MVD, CRYM, CSPG4, PRKACB, LRRC20, NUAK2, TRIM6-TRIM34, SPNS3, GPR156, PPP1R12B, FHL5, JPH2, MBOAT2, PLA2G5, PGAP4, TBC1D13, KCNK17, TNFRSF9, ZFAND2A, TDRKH, NDUFB5, SEPTIN5, MYPN, KCNJ11, RYR3, IFT88, ASB16, SYNM, CCDC160, NHS, NMRK2, SLA, PCSK5, CUBN, ABCA13, MAPK10, ENPP7, KLHL31, AP1S2, CWH43, EBF1, ANKRD23, C1orf116, FITM1, KCNT2, MYH7B, SLC37A1, UBE2D1, PKM, CLEC4A, XIRP2, TMPRSS11A, DCT, SBK3, EEPD1, SGCG, CD84, SAMD13, EBF2, JAML, TMEM35A, RAB39B, DNER, TTLL13, PABPC1L, CCDC85A, CLCN6, SRARP, TMEM72, SLC22A3, CRHR2, CREB5, COL4A6, PRPF38A, RASL11B, OGN, TICRR, DHODH, TRPM5, MEDAG, CDH17, SPEF2, MMP12, SEMA4A, PARP3, TFF2, OPN4, SNX30, GJB7, FGF16, SCN10A, TTF2, NFASC, PCP4L1, LCN2, IGSF6, MEGF9, TRIM63, RNF182, CKMT2, PDE1C, CAMK4, CAMK2B, UCP3, EPHA7, BICDL2, IGFBP1, ACP3, ART4, HOOK1, ICAM1, SLC17A9, SLC1A3, ABCC8, RNF207, NLRC4, CDK2AP2, TNNT1, FDXR, PCARE, P2RX1, EPHX4, TIMP4, TMEM143, KCNJ15, TAAR9, GDF6, MYOM2, BIN2, MIS18A, FBF1, MICAL2, CD300LF, TECRL, SYN2, TUFT1, KRT23, CPT1B, ITGB6, COLGALT2, ADAMTS19, GLCCI1, IL12A, NEFL, KCNS1, MXD3, IL10RA, SEMA3G, SLC4A3, RYR2, INCENP, CCDC190, CDH3, MT3, ABI3BP, PHF7, KLHL30, CX3CR1, ERBB4, PRSS53, RINL, ABHD1, CAMTA1, OPN3, PIP4P2, IHO1, AQP1, CARNS1, FHL1, CBX8, PLA2G2E, ITIH5, CACNB2, DPEP2, TJP3, RET, SLC10A7, SLC37A2, PPFIA2, SYTL3, MEOX1, ACOXL, TMOD1, PKNOX2, CILP, NT5DC2, DRC2, JUNB, FHL3, NCAPD2, FOXF1, TC2N, HTR6, CSMD1, UMOD, SH3TC2, NUP210, VWA7, CYRIA, BEST4, AOAH, RFLNB, ANO3, MEOX2, ABCC11, EFEMP1, SYNPO, AKAP19, SEMA3C, TMEFF2, RIPOR3, SH3RF2, KIF21B, COX7A1, GADD45B, POLQ, MYL2, DNAH7, WDR59, FILIP1, IGDCC3, EME2, RNF215, ME3, MYO18B, CNTNAP5, KIF12, CRYBA1, SPP1, PPP1R13L, TMEM40, CRELD2, RAB3A, DIPK1B, PRKCB, SLC26A8, DDIT4L, PRX, LDHB, KCNAB2, FANCE, GSTO2, TYRP1, ENTPD7, IMPG2, FABP4, FKBP1B, ABRA, ADRB2, CA14, ABLIM2, POPDC2, CCDC134, AMIGO3, EGR2, FNDC1, CXXC1, MBD6, RRAD, PNN, FAM187B, GALNT17, GMPR, PMEL, ZP2, PSTPIP1, CAV2, PTX4, THY1, GASK1A, RCE1, LAT2, ABCA10, IGSF3, MLPH, GSN, POU6F2, FADS3, DIRAS2, INHA, SLC7A7, CLSTN2, CCDC136, COL19A1, USP13, NXPH2, TRIB1, PCDH7, NEXN, CACNB1, SFMBT2, BMP7, GPR17, BNIPL, IDNK, TNNC1, COX4I2, VDR, IDH3A, OVOL2, SULT1C3, ASB15, ARMC12, NDUFC1, MYOM1, FCER1A, CYP7A1, CAND2, OPTC, MMP20, SLC4A9, SLC22A4, FAM229B, PRRT1, RHOF, PFKM, TTLL6, CAPN11, PLXNC1, CCR6, TBC1D2B, GAL3ST3, NPR3, GJA1, HK3, TRIM54, ARHGEF28, ACTN2, MYC, PRKG2, PARVB, DACH1, TMCC3, NOVA1, GPR35, CACNA1C, CCL24, SYT10, PTGER3, PLEKHG7, CHCT1, PLN, ARAP2, FGF13, ASB11, SLC6A20, ADGRF3, FRMD5, ZNF18, GFRA3, FHOD3, KLHL41, PLSCR5, COL25A1, DCLK3, MYL4, MMP11, CADM2, HSD17B1, COL21A1, PPM1H, GRIK3, TDP1, TAF7L, COL9A3, SCTR, TCF15, FGF1, FZD10, TMEM25, CDON, EGF, P4HTM, SRL, TCOF1, ATP8B1, FSD2, HSPB3, MYOT, GFRA4, CDH19, KCND3, ARHGEF4, ANK2, TULP2, NCS1, SLC35F4, IRX1, CLCN4, IL31, ATP1B4, DNAJA4, B3GALNT1, CDH7, SMCO1, SOX15, ENTREP1, DCLK1, ANK1
Column: 41598_2019_53102_MOESM10_ESM.xlsx-Liver-Human_gene_name
Caption: Supplemental file S9

Genes (1392): ENHO, CNTN4, H4C5, ST3GAL1, PPP1R3B, ATP5PD, PPA2, SLC35F6, GLB1L3, CTH, CYP4F22, C8B, LRRC3, SGK2, FKBP11, RNASEK, CASP4, P2RY2, SMOC1, F12, PECR, MARCHF5, TIMM23, CYP2J2, MAG, DPYS, STARD4, NUAK2, SEC23A, RNF5, PDE7B, MTMR4, PHGDH, COBLL1, RGS5, MRPL28, GAS2, CASP3, BCKDHB, BCAP31, ELOVL2, RELN, CISH, ITIH3, SEC61A1, ATP5ME, AMBP, RBP4, PLA2G12B, CAPN3, CYP19A1, GALE, RANBP3L, PGCKA1, DCTPP1, PTPRQ, SLC26A7, UQCRFS1, ABHD18, TM6SF2, RHBG, GBE1, HSPA6, NR0B2, TM9SF4, FAM3C, KCNK10, PSMA5, INHBE, ADAMTS3, GNG5, ADK, AVPI1, GSTZ1, SNAPIN, ATL2, CLPX, DPM3, AGTR1, LMNB1, SPRYD4, SLC17A2, OR2AP1, ZNF114, PEBP1, MSRA, HSD17B7, CDC123, KIF20B, NDUFS3, ATP7B, BCO1, PPARA, BCHE, IAH1, SSR1, TUFM, SLC35G1, EI24, APEX1, TNFAIP3, SLC1A2, HSCB, HOGA1, LGALS12, HNF1A, DHODH, CD14, HAO2, TSPAN33, DDC, PRLR, LGR4, MRPL13, RAI2, THEM4, INSC, ALAD, ZNF555, SNX3, RARRES2, CLYBL, NOTUM, RERGL, MGST2, ADHFE1, HIBADH, NLGN1, CDO1, SLC16A10, C5orf15, NUDT7, ECHS1, MFSD2A, GYS2, KLHDC10, PSMC1, TMEM183A, PLBD2, AGXT2, HINT2, VWCE, DCAF11, ITGA9, SETD4, COL9A2, SIGMAR1, CAPN5, PSMB1, COX7A2, RCAN2, ABCD3, HSD17B14, ZPR1, TRUB1, LHX2, GLO1, GCKR, SERPIND1, CXXC5, SLC38A4, NDUFV2, C1R, LGR5, HAAO, APOA2, TMEM208, FH, POLR1B, SPP2, HHIPL2, BKGD, DAD1, OAF, AFM, FKBP2, SEC24A, ACOT13, CYB5A, NDRG2, IRF6, WDR3, CP, DENND5B, CDIP1, DAO, CYP1A2, EHBP1, TP53INP1, HOMER2, EHD3, PSMD6, COLEC10, H6PD, FECH, TMPRSS6, PON1, UGT2A3, NEDD8, AQP9, MDH1, CPOX, ACKR4, DERL2, ARL1, MAN1A1, TMCO1, TFB1M, AGT, TF, LCLAT1, CFI, EBPL, NEK6, PCSK6, CPNE6, IFIH1, ATP2B2, BLVRB, ISCU, KCNK5, PCOLCE2, GSS, SLC7A2, NDUFA8, POMK, PSMA3, RSPO3, SLC25A39, SAMM50, PFKFB1, METTL27, AS3MT, TRAP1, SLC25A30, PARK7, ESR1, PLAAT5, HIKESHI, MTFR1, PIGP, THAP5, CD81, HSPE1, FBP1, TARS3, SLC22A7, PSMD5, APOA1, ATL1, MLXIPL, SMPDL3A, DDOST, COA1, IGFBP4, TXNDC9, STEAP3, PNPO, RIDA, CYP8B1, DUSP3, DDI2, ZBTB9, PTS, ISG20L2, ACSS3, STAB1, APMAP, GNAT1, MED14, LDAH, HAGH, RHOU, GSTA3, AK3, EIF1B, ROMO1, DNAJC3, ACBD4, TTC36, MAOB, FAM162A, CHP1, CHAT, PTH1R, ACAA1, PIK3C2G, TSKU, CYP39A1, PLA2G7, SIAE, TUBA8, TMEM237, NR1H4, ATF5, NOPCHAP1, ABCB1, FASTKD3, ART4, SLC27A5, LEO1, MRPL16, ANXA13, PRELID1, TUBA4A, BBS10, SLC39A14, ARG1, ABHD14B, AFMID, MRPS30, SERPINA10, SLITRK1, STBD1, TMED10, MCCC1, PTGFR, UQCRC1, GPLD1, CYP1A1, BDH2, GLYCTK, NIPSNAP3A, CTSC, HACL2, PRPF4, NOA1, NGEF, EHHADH, MOCS2, EVA1A, GDF2, SLC6A11, MMADHC, COPS7A, GINM1, SLC26A1, PGRMC1, DHTKD1, COPS5, ACVR1C, SCP2, PXMP4, SBDS, NDUFV1, HSD17B12, DSC2, IFRD2, ACE2, COLEC11, CARNMT1, RBP5, PEX13, NR0B1, SEC62, ASIC5, F13B, FSHR, APOH, VTN, DEPDC7, DHRS9, SLC16A1, RMND1, ADI1, GNMT, FMO1, PM20D1, EMC7, FXYD2, COXFA4, MASP1, FGA, DKK1, MROH9, COMMD3, PSMB6, IQGAP2, F11, PAH, TMED5, ITIH2, PEX19, CUTA, SH3BGRL, SC5D, SCCPDH, GAMT, DAAM2, SPTBN2, NAGLU, SERPINF2, PDIA6, PLA2G2D, CLTRN, ZPBP2, TMT1B, HAO1, POSTN, TOR1A, AK4, SLC13A5, ECI2, SUCLG1, COL19A1, TMEM38B, SDHC, LRRC31, PAQR7, SCD, CRP, MRPL24, CLCA1, TRIAP1, SERINC2, GGH, ALG5, CYP2A13, CXCL12, HSF5, NIPSNAP1, PRXL2A, LECT2, COPS4, HAX1, AGL, SLC16A7, SLC9B1, PKP2, MCEE, OCIAD1, CD320, C8A, MRPS33, ASB13, TIMCC, OIT3, TDO2, SLC38A3, PSMA4, SLC39A11, WDR83OS, EMILIN1, GFAP, HSD17B10, FAM20A, EPHX1, PSMB3, PHF5A, KRT20, ACAD10, RTCB, SEC61G, C18orf21, BAAT, ALDH5A1, CCL26, NSDHL, FOXA3, ACAT2, SAP18, GCDH, BNIP3, A1CF, DGAT2, CREM, IVD, TMEM97, SAT2, NMT2, ACADS, MRS2, MYO15B, GPT2, SMAP2, COX15, GRIK4, NADSYN1, CYC1, CD52, ADSL, ETNK2, RGN, NTS, SSB, KMO, SLC45A2, IGSF5, PPP1R1A, EFNA4, GJB1, HADH, HSD17B13, ATP5F1D, GKN2, ALDH7A1, APCS, AHSG, ANGPTL8, TRPV6, NSMCE4A, SLC39A9, GCLC, OTC, ALDH1L2, C1D, MST1, COX5A, DNAJC1, RELB, DBT, RAB17, XYLB, TOX3, CLDN1, AMZ2, ZFHX4, HIBCH, XKR5, APOA5, SERPINA6, VSNL1, PEPD, CAT, HMGCS2, GHR, GATM, PLP1, NAPA, SLC25A22, APOC2, DNAJB9, EDN2, AAMDC, ILRUN, OLFM2, NDUFS5, AASS, TSFM, ACADM, ELOVL6, SLC1A1, SLC67A1, TM4SF4, MAGEE2, SARM1, SNAP91, SLC1A4, UQCRC2, NELFE, PDIA5, MRPL40, ERLIN1, FKTN, ACSM5, PREP, DNASE1L3, SRD5A1, TIMM10, H2BC5, CHDH, PROC, SSR4, FMO3, SNRNP25, SLC10A5, ANKS4B, PEX2, VDAC1, PCYT2, MRPL2, POMP, NUDT12, SEC11C, PID1, CXCL1, CLDN15, LACTB2, HSD3B7, ITM2A, OXSM, ABTB2, TCEAL8, AUP1, SLC43A1, APOOL, SCRN3, BMP10, EBP, TOMM70, PYGO1, OSBPL1A, PLAC8, CHN2, VDAC3, POLR2F, CHCHD2, TENM3, RAMP1, VIPR1, SDHAF3, TXNDC12, PDZK1, PLEKHG3, MPC2, CYB561D2, IL13RA2, TGIF2-RAB5IF, PHYHIPL, UGT1A6, RGS16, SLC25A1, STARD5, SEMA4B, ALDH9A1, PSMD14, CLUH, MICOS13, NR5A2, STOML2, ST8SIA3, SERPINB8, ALDH6A1, HPX, GLOD4, LRAT, CDHR5, SDSL, DBP, NUDCD2, DSC3, APOB, SERPINF1, SLC16A2, SFXN2, PROZ, FAH, TOR1AIP2, ALDH1L1, CREG1, C9, LRFN4, SLC23A3, SHF, MRPL17, NR1I2, HEBP1, SLIRP, ARL6IP1, APOA4, LMF1, ACBD5, ASS1, RIPPLY1, SLC2A2, ANO1, EMC3, FADS6, SERPINA11, CYB561A3, NDUFB2, CACNA2D3, ARHGAP36, F9, PSKH1, ACO1, ETFDH, SLC2A9, SNRPN, KGD4, DNAJC12, PET100, F7, ACSS2, THY1, TACO1, FABP1, C1QTNF1, PTPRH, NDUFAF1, SLC10A1, LRRC8D, HSDL2, MAP3K21, HPN, MOXD1, ATP5PB, MRPS35, ADAM23, SLCO2B1, BTD, GALM, NSG1, RER1, MON1A, HNF4A, FMO5, ANGPTL3, NAXE, GOT2, MDGA2, NDUFB4, PBLD, SMC6, SPCS3, MSRB1, PGM1, FDX1, HDHD3, SUSD4, HDIP1, DLK1, RMDN2, CTSV, PHB1, GBA3, GPR137C, ETNPPL, HSD17B4, LRPPRC, SMIM8, PPP2R5A, SLC33A2, TMEM92, DPY19L1, HORMAD2, HACL1, KCNN2, HGD, UMOD, IDH3G, GART, DEPDC4, FAM241B, TTPAL, RNASE4, STARD10, PSAT1, COA3, G6PC1, COQ5, NDUFB10, TMEM33, ITIH1, HNF4G, MGAT2, ENPP7, GADD45G, UROD, ESPN, DECR1, AK2, CTHRC1, DHRS7, MTHFD1, PI15, LIN7A, SELENOK, CMTM6, XBP1, SS18L2, CCDC152, ZHX1, SDF4, ACKR5, OSGIN1, C8G, NIPSNAP3B, HAT1, COQ9, UFL1, MGMT, GCLM, PAQR3, REEP4, CPN2, MBOAT2, ORMDL3, PLAAT3, REEP5, PGRMC2, SERPING1, BHMT, PSMD12, STT3A, SEBOX, MIER2, NDUFB5, GGACT, IL1R1, SCML1, MGST1, TST, GOLM2, PLEK2, VAMP7, DHCR24, SDS, CYCS, CPT2, LMBRD1, KNG1, LAMTOR2, PLA1A, DHRS3, TOMM7, SERPINA5, TM7SF2, DSC1, VSIG4, C1GALT1C1, CYP2R1, LBP, COL18A1, TTR, JADE3, AREL1, ACHE, GPX1, TMEM126B, DEFB4B, SYCP3, NDUFB9, LAMP2, DNASE2, BLOC1S4, COASY, ABHD10, ACOT4, SDC2, SLC25A4, ELOVL7, GUSB, TIMM50, GSTA1, DAB1, ERRFI1, DHCR7, MAFB, DPT, PLCB1, ALDH2, GPAM, PSMA7, SEPSECS, IDH3B, ALG6, PYCR1, CLCN2, HADHA, CCL25, SHMT2, GMCL1, MRPL48, GLYAT, ALDH8A1, SOD1, FAHD1, CES2, RNF14, LMO3, ADSS1, SPCS2, HMGCL, THRSP, SRPRA, KYAT3, BPHL, KIFC3, MVK, ZAN, DDO, MOGAT1, UNC5D, KHK, PKLR, TIMM8B, SLC46A3, COMT, KHDRBS3, IL1RAP, MIS12, GLS2, RAB32, MCCC2, CPN1, ENTPD5, TMEM98, TUBB4A, CRYZ, LSM3, PLPPR1, CCDC198, IDUA, CSTF1, KANK1, POP7, RWDD1, NDUFA2, FGL1, MAP3K15, INSIG1, CERS2, NUDT8, CRYL1, NSA2, RNF128, SLC25A16, STEAP4, ENPP6, SERPINC1, KDELR2, CHPT1, TECR, EIF5A, METAP1D, TMEM205, METTL24, ALDOB, NDUFS6, SEMA4G, SUOX, NFU1, TGDS, CYB5R3, HMGCS1, TINAG, ISG15, ALKBH7, HSD17B8, PEX11A, GLCE, APOBEC1, NIPA2, ECM1, YIPF5, LYPD6B, SLC28A2, METTL26, LAP3, BHMT2, CXCL9, SMIM14, CA12, MAT1A, NUDT22, SLC16A9, ACAD11, ABCC6, PSMD13, PAPSS2, TTPA, GCGR, ACAA2, IGSF11, MRPL27, LRRC8B, SCARB1, SLC22A1, RORC, C1QBP, EIF4EBP1, KRCC1, SFRP1, GRB14, COX6A1, SFXN1, TMEM45B, SEC61B, CDH26, CNIH1, TMEM220, OLFML2B, IDO2, ECH1, TPD52L1, TLR3, ATP5IF1, CYP7B1, PPIC, IYD, STAB2, C6, DLD, HSPD1, PTDSS1, SLC17A4, PIPOX, NDUFA6, C1orf115, ZNF346, HPGDS, ERO1B, SLC39A3, IGF2, PSMB2, OGDHL, NDUFS8, PDZK1IP1, POLDIP2, ACOX1, COX5B, SERPINA7, KLF15, ABHD17A, ETFA, BRI3BP, FNDC11, HLF, AMDHD1, SPPL2A, SLC13A3, YIF1A, NUDT2, SLC16A12, NLN, PSMB5, ONECUT2, DNAJA3, HINT1, SLC17A1, PNMA3, SPRY3, MBNL3, SOD2, MPP2, SLC35D1, GINS3, MGAM, SLC31A1, CLDN2, CPPED1, GOT1, ASGR1, ESRRA, MSMO1, GCAT, ABCG5, IFI6, SHROOM1, RDH10, FGFRL1, ALG14, TMEM223, NGFR, TMEM150A, SPG21, SAR1B, SLC13A2, SETD9, ACADL, CTSL, ATP5PF, ATP5MC1, TAT, MBL2, QDPR, UGP2, NUCB2, UGDH, HPD, LEAP2, ALB, HYI, STRAP, SLC23A1, LMBRD2, ATP11C, SDR16C5, SF3B6, GNPNAT1, TXN2, EFNA1, PPP1R3C, APRT, UNC93A, CA3, UBD, NR1I3, HYKK, GC, EEPD1, PC, NDUFB3, FUOM, APOM, AKR1D1, PDLIM5, SEC63, LCAT, PER3, TOMM6, PSME2, PRDX4, PROS1, MCFD2, AADACL3, VCAM1, TMEM120B, TIPRL, ACOX3, TMEM106B, TOB1, SULT2A1, ASGR2, EMC2, RRAS2, ST6GAL1, GHITM, TPST1, TXN, CA2, G0S2, C2, NPC1L1, C21orf91, FTCD, PLPBP, HHIPL1, LIPC, PXMP2, CHCHD1, SH3KBP1, ALDH4A1, SLC39A4, NIT1, ERP29, L3HYPDH, SFRP4, FOLH1, AGXT, LPGAT1, NRIP1, RAB2A, ACMSD, JPT2, ITIH4, LIAS, DNAJC19, TMEM171, CYP26A1, C1RL, ADGRL3, COX6B1, MPST, A1BG, ACSF3, TMEM258, ABAT, DHRS1, UCK1, NGF, MTCH2, FOXRED1, CIAO2A, TTC38, NAGS, NHERF1, FGG, FARSB, TMEM126A, ECI1, DECR2, MTTP, RAP2C, ACAT1, FGB, PCBD1, TMLHE, TKFC, KLKB1, NDUFB11, AGFG2, CRLS1, CDH2, MMUT, DMGDH, F10, PAQR5, PDHB, CIDEB, SUCLG2, MIMS2, FETUB, PROX1, XK, FIS1, NDUFA13, ACP2, GLDC, ARL4D, ATP23, GGCX, ABCB11, MASP2, AZGP1, ADGRA3, COPZ2, TMEM147, TXNDC15, SERPINA3, COX4I1, GLP2R, NDUFS4, COPS6, EXTL2, ATP5MC3, PYGL, SHFL, TPMT, NDUFA12, EPHB6, ELMOD1, SLC25A13, PCCB, INHBC, CLDN14, UGT8, UQCRB, S100G, SDHB, SYCP1, SYCE3, C1S, GALK1, MAJIN, RETSAT, DPF3, PIGK, LMAN1, TSPAN3, KIAA1191, HGFAC, EXTL1, EXOC3L4, TCAIM, GOLT1A, SMIM12, CYP27A1, ENPEP, GDI2, CYP4V2, DHDH, SDF2L1, ONECUT1, IDH1, BET1, CYP20A1, TFR2, ESD, SLC25A21, SEC16B, CYP2E1, ZMPSTE24, FGGY, DNAJC25, ETHE1, ZC3H15, SDR42E1, AKR1A1, CROT, NDUFA3, AADAC, GUCA2B, GUCD1, HACD2, INTS5, SLC33A1, MPC1, HS3ST3B1, TXNL1, SLC37A4, ZNF770, ABCC2, UPB1, SCLY, POLR2G, BDKRB1, PCYOX1, PDK2, NOP10, UFM1, RCL1, ERG28, SLC30A10, TMEM167A, APOF, CES3, HPRT1, MPZ, AGMAT, SORD, C1orf50, SVBP, SLCO1A2, PCK2, VNN1, NCOA4, EDF1, DNAJC28, F2, GLRX, FBXO31, GRHPR, AGMO, CD302, ZNF326, PAICS, KCNJ8, KLB, GRPEL1, RABEP1, TXNDC5, SLC41A2, ACAD8, SIL1, PENK, NECAB2, NDUFA10, LIPG, DNAJC22, CYP2W1, CCS, MMAA, HACD3, KYNU, PSMB7, NADK2, SALL1, HAL, CYP51A1, IL31RA, CLEC1B, FRZB, ACOT12, NDUFAB1, TM2D3, RETREG1, RBBP9, LMAN2, HAPLN4, IGFBP1, GPR156, ETFRF1, ECHDC2, BBOX1, TM4SF1, NQO1, TRAM1, BCO2, CMBL, LRRC40, MDH2, TDRD5, FDFT1, OXTR, PCK1, FXYD1, SEC11A, SLC35A3, NIT2, AIFM1, TCEA3, RBP1, HS3ST3A1, GSTK1, RASSF3, RAB1B, PRDX3, IGF1, PTGR1, SLC39A5, ATP5MF, HABP2, LSM4, SHMT1, ENDOG, SUGCT, ENTPD8, SLC27A2, NECTIN3, DCXR, PHB2, THNSL1, HSD17B11, PCCA, CHCHD7, MAGT1, EPHX2, CPB2, ABCG8, SLC25A47
Column: 41598_2019_53102_MOESM10_ESM.xlsx-Lung-Lung_J3_T3_sig_DEGs_addinfo_Gene_name
Caption: Supplemental file S9

Paper: PMC6853925 (part 1 of 8)
